Source: Rummagene, which extracts columns of genes from supplementary tables. Genes are given as human symbols even where the study used another organism, and not in the table's order.

Genes (89): BRIP1, PARP2, XPA, DDB1, RFC1, DDB2, ERCC5, RAD51C, RAD51D, PMS1, MSH3, ATM, MGMT, TREX1, PARP3, NTHL1, RAD23A, ATXN3, ERCC1, MLH1, PARP1, POLL, MSH2, LIG3, NEIL3, APEX1, RAD23B, RAD52, ACTB, MSH6, SLK, RAD54L, TDG, CCNO, LIG4, XRCC1, DMC1, XPC, RAD51, SMUG1, MUTYH, FEN1, MSH5, BRCA1, NEIL2, XAB2, APEX2, TOP3B, CCNH, PMS2, LIG1, XRCC4, CDK7, ERCC6, MSH4, TOP3A, MPG, EXO1, RAD51B, ERCC4, UNG, MRE11, RAD50, XRCC2, RPA1, ERCC2, GAPDH, XRCC3, RPA3, ATP23, PNKP, MLH3, RAD18, ERCC8, OGG1, ATR, RAD21, XRCC6, RPLP0, ERCC3, HPRT1, PRKDC, BRCA2, XRCC5, NEIL1, POLD3, MMS19, POLB, B2M
Column: ncomms10994-s3.xlsx-Analysis_Result-Unnamed_1
Caption: Supplementary Data 2DNA repair PCR array results. HCT116 cells treated with DMSO (vehicle; control) or iCRT14 (50 μM; 24 hours)

Genes (447): RICTOR, VDAC1, TENT2, STK26, TWF1, JAK2, TRIM5, LTAP1, ZNF654, CEMIP, SGPP1, ZMYM5, CDC42SE1, EBP, GFM2, UBA6, LNPEP, CXCL10, ZNF644, ZNF567, ENSA, WARS1, SKIL, CD46, CTNNA1, PTPN11, CXCL8, ENO1, PTPN12, DDX60L, IRF6, B3GNT2, TAB2, PSEN1, PRKAB2, SPTLC1, TRIM23, MYCBP2, VDAC3, ZC3H11A, PDGFC, OAS3, CYP51A1, NEDD1, PGRMC1, CLEC2B, USP47, PPM1K, NFAT5, ORC5, EPC1, IFIT3, AHNAK2, MRPL30, NUP58, EVI5, MSH6, TTC17, CALD1, ITGB1, FYRD1, VAMP3, TRIM69, EIF4A2, CCNL1, AZI2, ZNF326, LPIN1, HERC4, DCBLD2, SPAG9, APOBEC3G, CD44, CLTRN, RAB5A, SRSF1, PRKCI, SERPINE2, SP110, FBXO32, IL31RA, TMEM230, ADAM10, SLFN12, PPTC7, DSG2, IGF2BP3, MED6, TBL1XR1, TMEM165, SACK1B, IFIT2, HMGCS1, FBXO9, UEVLD, DEGS1, GDI2, GLT8D2, HNRNPH1, ITGB6, APOL6, GBP6, TP63, SLC44A1, MAN2A1, CDC5L, TIA1, RNFT1, ARL4C, AP3B1, TSC22D2, TIMP3, RSF1, PAPOLG, KCTD12, NIPBL, GOPC, ESYT2, PDK1, XRN2, GOLIM4, ZNF655, LMAN1, MLLT10, RAB8B, WASHC4, LGALS8, SOCS2, RDX, FYTTD1, HCAR3, ACSS2, PNISR, RFX7, SCD, SMARCA1, FRYL, SRSF7, TRIM22, PLOD2, TCF4, PLPBP, FYB1, RAC1, ME2, ARFGEF1, PRP4K, TUBGCP5, ZNF160, BATF2, F2RL1, PCNP, NAV3, SPTLC2, ZNF800, ZNF146, CD86, GLUD2, FHL1, FLI1, HSPH1, ITGA4, PDZD2, ADAM9, MAP3K7, CREB1, CASP8, ADAM17, MMP1, DCAF7, THBS1, TFPI2, SDHC, RYK, NKTR, CAVIN1, AIM2, ZNF22, WAC, ZNF107, PGK1, CA12, EEA1, PSMB9, IFI35, ACLY, ZNF675, EIF4G1, PSME4, WSB1, TANK, ATP13A3, RNF213, MX1, LRP12, NCKAP1, CD274, NMD3, TPR, SCAMP1, CPNE3, TMEM97, WDR1, SAMHD1, RSAD2, HAS2, STON2, ACTR2, TNIK, RSRP1, ZNF195, PPP4R3A, GART, ATP2B1, ANKRD36B, ANXA2, OSMR, TMED2, BRCC3, FAR1, ANKRD36, DLG1, SPTBN1, STAT1, RBM26, HSP90B1, SLITRK6, CAB39, QKI, NMI, TXNIP, CDK8, NNT, FERMT1, ITGA6, CCSER2, ABTB3, VSNL1, TTC3, CAPN7, PSPC1, GSTA4, PNPT1, DCTN4, ARHGAP5, PTGR1, RASGRP3, HSP90AA1, LAMP3, IFI44, SLC16A1, BMAL1, WASF2, MASTL, PFKFB4, SLC39A6, YWHAZ, LIMS1, NOTCH2, PRNP, DUSP6, LACC1, UBE2H, HSPA6, C1S, UTP23, USP34, IFIH1, ZNF45, EXOC5, FGFR1OP2, NT5C3A, RTP4, MX2, HECTD1, IL7, MAP3K2, HFE, CDK6, STAG2, FBXL17, WEE1, ZCCHC2, ETNK1, PIK3C2A, DHX9, UBE2L6, OAS1, IFIT1, JAG1, RRAS2, PTPRZ1, YIPF5, PHACTR2, IFNL2, CCT2, INSIG1, GNB1, PCGF5, SEC23A, MAF, RBFOX2, GBP1, MFSD6, DCUN1D1, KCTD5, PARP14, TLR4, LDLR, IFT57, RBM22, HSP90AB1, SAMD9L, RAB23, COL4A6, GIMAP2, SON, NCOA3, ZNF277, IFI16, SCYL2, FAS, SERPINB13, ARFIP1, CLCA2, FCRLA, AKIRIN1, CCNG2, DNAJB4, TNFSF10, FH, GPHN, CRYZL1, CAVIN3, TSPAN5, RAD21, SERPINE1, IKBIP, ZYG11B, TCAF1, JAK1, PSAT1, NLRC5, PMAIP1, RBM11, CMPK2, PARP9, CSNK1A1, ZWILCH, HERC5, LSS, THAP6, TMX1, CASP1, SMARCA2, BNIP3, SQLE, HMGA2, TOR1AIP1, GOLGA8B, TNKS2, ARL14, STK4, MFN1, SLAIN2, SNAP23, RESF1, IFITM1, TES, TRIM38, MBNL1, ZBTB6, SKIC3, SEMA3A, PDP1, IQGAP1, HSD11B1, SLFN5, ISG20, PNPLA8, TNFSF13B, LUC7L, RBM39, ERAP2, ZMYM6, PICALM, OAS2, FKBP5, SCOC, FGD6, RAB28, RANBP9, TMEM161B, IL6ST, XAF1, RECQL, PSMD10, OASL, ZNF780A, NRP1, CEP120, B3GALNT1, C6orf62, ASAP1, SYNCRIP, CCDC186, MTUS1, RPRD1A, PDE7A, ITPR2, SREK1, LIG4, SAMD9, RIGI, MINDY2, EPSTI1, SHFL, IL15, SKAP2, RNF146, HSPD1, RPAP3, HIBADH, MATR3, ARPC5, UHMK1, MBNL2, ERG28, ITCH, USP18, SFR1, ELL2, RHOA, PAPOLA, ACAT2, GALNT7, TLR3, IFI44L, KLF6, SCARB2, VPS35, NAMPT, RBM25, ZC3HAV1, CXCL11, NID1, AP1S1
Column: ncomms10994-s2.xlsx-Beta_Catenin-Unnamed_1
Caption: Supplementary Data 1Genes upregulated by β-catenin. 465 genes were identified as upregulated genes by β-catenin. Fold change > 2; P < 0.05

Paper: PMC4820809
